Gene lists read by software from the paper's tables and supplementary files (Rummagene). Names were converted to human gene symbols, whatever the organism studied; row order is not kept.

Genes (28): CRISPLD2, SHBG, MAGI2, HP, COL2A1, STAT6, LPO, IGFBP3, DEFB1, MASP1, CNP, MFAP2, FER, TAPBPL, APOL3, GM2A, ENPEP, IL1RAP, ACAT2, ALDH2, LGALS2, ALAD, MTHFSD, PLXNA1, THBS3, THBS2, APOA5, MMP8
Column: 43856_2024_530_MOESM1_ESM.pdf-0-Unnamed_1; 43856_2024_530_MOESM8_ESM.xlsx-SD6-Unnamed_1; 43856_2024_530_MOESM10_ESM.xlsx-SD8-Unnamed_1

Genes (5): CTSD, CX3CL1, CSF1, PTX3, IL16
Column: 43856_2024_530_MOESM1_ESM.pdf-1-Steiger_filtering; 43856_2024_530_MOESM6_ESM.xlsx-SD4-Unnamed_0; 43856_2024_530_MOESM9_ESM.xlsx-SD7-Unnamed_0; 43856_2024_530_MOESM11_ESM.xlsx-SD9-Unnamed_0

Genes (12): IGFBP3, PLXNA1, ALDH2, FER, MASP1, IL1RAP, ELAVL1, COL2A1, UBC, CTSD, CSF1, STAT6
Column: 43856_2024_530_MOESM1_ESM.pdf-3-STAT6

Genes (7): MASP1, COL2A1, CX3CL1, STAT6, CTSD, CSF1, UBC
Column: 43856_2024_530_MOESM1_ESM.pdf-4-IGFBP3

Genes (7): CSF1, LPO, CX3CL1, IGFBP3, APOA5, FER, COL2A1
Column: 43856_2024_530_MOESM1_ESM.pdf-5-Gene_Symbol

Genes (1405): KLKB1, IDI2, IL1R2, TLR1, BCAM, ITIH5, NT5C2, RRM2B, CTSZ, GBP1, PILRA, NUDT12, GAPDH, GMPR2, RAB6B, SERPINB13, IGSF3, POLI, PDIA5, S100A6, ATRN, C1QL1, NAP1L4, B4GALT7, LMAN2L, ACADM, SLITRK5, PDE5A, PPP1R14A, EFNB2, DLL1, CLMP, LGALS2, INPP5B, PSG9, ENG, MFNG, HSP90B1, SARS2, TAGLN, NT5C3A, TIMP4, LTF, BRSK2, TSG101, PIGR, TIRAP, ANTXR1, PDLIM4, LDLRAP1, QDPR, KLK14, CLEC12A, PLXNB2, FBLN1, HSPA1L, NUDCD3, ELANE, PSAPL1, PCDH10, A2ML1, MFAP4, RARRES1, CRLF1, MANSC1, ANGPT2, TWSG1, CALCOCO2, CD36, CCS, QSOX2, MASP1, FCRL1, CST6, POLM, TALDO1, SLAMF7, THBS4, FLRT3, EPHA5, APOBEC3G, LANCL1, CD163, THG1L, PCSK1, CRIPTO, AIF1L, RPN1, SDSL, RSPO3, NUDT9, TG, CFHR1, GKN2, NELL1, VWA1, SH3BP2, CRISP2, WFDC5, CXCL1, MTHFSD, ADAM23, ADH1A, DLK1, TIE1, IL33R, NCAM1, CDCP1, CNTN2, POFUT1, NHEJ1, ADH7, GFRA1, PF4V1, EFEMP1, SFRP1, PDGFRL, TNXB, DDOST, GUK1, NSF, GLB1, LINGO1, ADM2, PLXNA4, PPA2, SERPINA10, DCTD, MXRA8, ANGPTL4, C4BPA, FLT4, ACP1, NPNT, TYMP, ACYP2, SPINK2, CPN2, PDCD6IP, MANBA, SAT2, ALAD, FKBP7, VOPP1, EGFR, OMD, KLK7, ECH1, RPIA, CMBL, RNASE2, NUCB1, GSN, SCG3, FCN1, CLPS, FKBP1B, CD59, FMOD, LRP4, SPON2, CR1, PDXK, NDRG3, PLCG2, SCARF1, ITLN1, PTN, MGAT4B, GCA, VEGFC, APOL1, DLK2, ANGPTL1, TMEM132C, EGLN1, PGM1, TNR, DSG2, EVL, IL2RB, THBS3, AMY1A, EPHB6, CCL28, COL18A1, VEGFA, ENPP7, ACAA1, IFIT3, C6, KIR2DL3, PLAUR, LGALS3BP, S100A16, CFHR3, GDI2, LRP8, CRNN, CCL21, STX8, INHBC, SPINK4, CAPN2, CD109, ARFIP1, ART4, BOLA3, FCGR3A, UROD, APOM, POFUT3, DMKN, SERPINB4, NOG, SPINK7, MMP8, GC, SMOC2, RMDN1, SPOCK2, BPIFA2, KREMEN1, STAT6, AMBP, AGR3, EFNA5, CD200, ST8SIA6, PLXNC1, LILRA6, HYAL1, GSTA1, ZYX, HBZ, SRL, LRRC15, SERPINH1, DSCAM, CTSH, ALDH3A1, ACADSB, CDON, ADI1, PCSK2, FASN, KIR2DL4, PROS1, CHST15, KRT5, NEO1, SAR1A, PRSS27, GLRX2, APRT, FCGR3B, CYB5D2, VWF, HK2, SMOC1, CYTL1, COLEC12, TPSB2, ANG, NAPG, ECI2, RSPO1, NMB, MPPED2, SHMT1, ENO3, PLA2G7, GPCPD1, IGFLR1, CD177, RBP5, IDI1, LILRB2, SERPINB1, SPINT3, APOA1, COL6A1, RGMA, EMILIN3, PKLR, HGF, BIN1, CST4, KIAA1549L, NLGN2, COLEC11, CFHR4, THBS2, NOTCH3, ATF6, LTBP4, PSME2, FN1, CD7, SNX1, FCGR2B, CCL16, DECR1, PRSS2, RBP7, CD55, SIGLEC12, NEU1, PYY, APCS, HGD, TF, LRPAP1, RALB, BCAN, DOK2, PTPRJ, REXO2, GLIPR1, CA8, DPEP2, HSPB1, PCYOX1, HAPLN1, NDE1, ARF4, SULT2A1, DPT, DKK1, FJX1, KLK13, REG4, MTRF1L, ACVRL1, SHBG, NDST1, CST2, OLFM1, GSTM1, HPGDS, SH3GLB2, CD58, FABP4, GAS1, SEMA3G, LILRA5, TNFRSF11B, FGFBP3, IDUA, ERLEC1, C9, C1RL, SVEP1, ALDH1A1, AZGP1, CHIT1, HEXB, CPA4, ALCAM, ENPP5, C5, CROT, GLO1, LEFTY2, TYRO3, CXCL16, UNC5D, NTN1, LUM, LAP3, GPC1, ICAM5, TCN1, LGR4, FAM171B, ARSA, TFRC, GPX7, CFH, MGAT2, CCL3, PPIL1, CST1, TMEM132B, CAT, KLK11, ARHGEF25, RNASE3, DEFB1, CA3, ADH1C, NRP1, CDH5, IDH1, ECM1, SERPINA11, CEL, DHX58, ACP5, NOTUM, DNAJC17, ASGR1, A2M, CRTAC1, EBI3, CPNE1, TCEA2, AOC1, ACOT13, MATN2, PLAT, STX7, STC1, PXDN, KIRREL2, DCLK1, KDR, NPTXR, SMAP1, APOE, CCL17, OLA1, CLEC1B, ADAMTSL2, UXS1, DTD2, REG3G, VASN, JAG1, FUT3, NME4, CA10, MPST, APOL3, CDNF, GSR, TIMP2, DCXR, TNFAIP3, COL6A3, TNFRSF17, BST1, TNFRSF21, ITIH1, SCARF2, LRIG1, PSAT1, C3, ADAM22, TMEM132D, VTA1, C1QTNF5, MDGA2, A4GALT, LILRA2, HNRNPAB, HIBCH, GNLY, WWOX, CALB2, CXCL9, INSR, PTGR1, NID2, ANGPTL3, AMIGO2, GPC5, IL36R, ISLR2, LEAP2, LDHB, DEF6, PMM2, CTSV, DARS2, ESD, MAN1A2, MINPP1, CCL22, PCOLCE2, PSG3, SPATA20, FAS, MLN, POMC, A1BG, CPZ, COMP, COCH, SCUBE3, UST, IL18RAP, TSTD1, COL9A1, IL27RA, FLRT2, HDHD3, SEZ6L, COLEC10, IL11RA, ST6GALNAC6, AKR1C4, TMEM9, RNPEP, MATN3, NIT2, IL1R1, OMG, CCDC80, DNAJB11, GNRH2, EPHA10, SEMA4D, NCF1, CCL18, MANEA, SERPINB5, PRSS3, C1S, TPSAB1, GAS6, CSF1R, CTSB, MTHFD1, BMPER, ADAMTSL1, FTCD, TRIL, CASS4, PLAU, ASPH, PF4, MATN4, RBM17, RNASE4, VWC2, PIP, NTRK3, BLVRB, PLA2R1, GMPR, PGLYRP3, SH3BGRL2, EPHB1, ENTPD5, AK1, PECR, SERPINE1, EGFLAM, FBLN5, FCN2, SNAP29, IL18R1, CFB, MAX, SCUBE1, FAIM, ST3GAL6, FABP1, CCL7, SIGLEC6, LECT2, APOA4, RAB22A, MFAP2, AFM, INHBA, CHST12, RPS6KA1, PLXND1, GNPNAT1, ACBD7, PLEKHA7, CNRIP1, IGFBP3, ADH6, PROC, SRGN, TREML1, ENO2, CNDP1, FGF2, FETUB, FBP1, PSAP, CHRD, PMVK, PTPRU, HADH, CHMP2B, CD14, IGFBP2, NAGLU, CHAD, DNAJC30, ANXA1, PLG, SIRPB1, DTD1, C7, IFNGR1, MBL2, CASP3, FGR, AKR1C3, KLK10, GDF15, VTN, CLIC5, REG1A, B3GAT3, GNPTG, PEAR1, RBP1, SIAE, CR2, SORD, LPO, CD48, FUT5, CFHR5, STAMBPL1, PEBP1, FGL1, PLEKHA1, IRF3, SFTPB, ARG1, FBP2, NTF3, F5, SOD3, UNC5C, TGM2, RCN1, CNTN5, PNLIP, HDHD2, BDH2, COLGALT1, IL16, IGDCC4, MMP19, GZMA, HBQ1, APOH, ARSB, CA1, IBSP, STAT3, LOXL3, HMBS, C1QC, ANTXR2, CADM1, FUT8, GATM, ST3GAL1, SIRPG, DAPK2, ART3, MMP2, IL1RAP, SERPINE2, PTHLH, TEC, CNTFR, RTN4IP1, LYVE1, NPTX2, ENTPD1, NFASC, SNPH, ANXA5, EGF, CCL11, TPST2, PSMD9, IGFBP7, NT5M, NT5C, IL6ST, GRN, CRABP2, LRRTM2, PDGFD, KL, AGFG1, BMP1, FAM3B, QPCTL, PDE4A, SCO2, FKBP4, SERPINF1, RHOC, CD274, MICA, CPQ, CNTN4, RGMB, NOTCH1, CA11, PDGFA, UNC5B, FAM20B, FCGR2A, CFI, KLRB1, UGT1A1, COL2A1, IGLON5, ARSK, HEXIM1, ATXN3, BET1L, CACYBP, LYZ, GHR, ADAMTS5, ERAP1, HP, SFTPD, SDF2, CLEC11A, GNPDA1, PSG5, SIGLEC1, BTD, CD33, TEK, CLSTN1, LGALS9, EPHA4, TNFAIP8, DDT, CLN5, NQO1, GGPS1, UCMA, TESC, HHIP, NCR1, USP15, CHST4, IVD, PGLYRP2, SIGLEC14, AGT, SIRPA, RAB31, FRZB, XXYLT1, ANXA4, OLFM2, MSR1, AKR7A2, FCRL4, ASIP, HAVCR2, IL22RA2, FABP2, DECR2, CNTNAP2, PRSS22, MCEE, GABARAPL2, APOF, POSTN, IL1RN, LRIG3, PTPN7, HEBP1, BTN3A3, FOLR3, APOA5, AKR7A3, ACAN, SMPDL3A, CRTAM, FGFR3, MCF2L, PDLIM1, PTGR3, DPEP1, OSMR, BPI, ABO, MSMB, CTSF, BPHL, SCGB3A1, CSRP1, ERAP2, TIMD4, AMY2B, PGLS, TRDMT1, CST7, PTGDS, SERPINF2, LY9, HSD17B14, PGP, PNKP, CHGB, UGT1A6, CPM, GSTP1, MAGI2, AKR1B1, RETN, CA6, HTATIP2, PIANP, VWA2, ESAM, ESM1, F13B, NCR3, OLFML3, PDCD1LG2, PDCD5, TRIM3, RNASE1, NT5DC3, MST1, EIF1AD, SPOCK3, EDAR, TNC, ALKBH3, GLRX3, MYOC, SEMA6B, NCAM2, MMP13, FCRL6, PLA2G12B, IL2RA, C1QTNF9, CD5L, TREML2, CX3CL1, ALOX15B, TINAGL1, CNP, AIF1, LRP11, TNFSF14, CHRDL2, SECTM1, CST5, REN, ACE, IL22, SEMA7A, ICAM1, CHST11, DNAJB4, TCL1A, TNFSF13B, CD244, PCSK7, HSPA1A, F10, HPSE, MSMP, MAPK9, FGG, APP, CLEC3B, GLCE, AGER, ADGRF5, OXT, KRT1, PFKM, C1orf198, GSS, AMY2A, BCL10, YWHAB, APOC1, CHL1, HTN3, VPS26A, ENPP2, UGDH, MRC2, CRAT, GGH, BOC, TNFRSF1B, GOLM1, ROR2, MX1, STARD5, HTRA1, FER, WFIKKN1, GFRA2, GZMK, CPB1, SELE, BCHE, SNX8, FHIT, OAF, ITIH3, CCDC126, SPINK5, FH, S100A2, VIM, NMRAL1, APOC3, CBLN1, COL11A2, SLIT2, APLP2, MAPKAPK2, BOLA1, PLOD3, CRYGD, NPW, ANXA11, PCDH9, CRHBP, FAM177A1, MDGA1, CFD, TFF2, CYB5A, MMP7, PMEL, ADH4, SEMA5A, ENGASE, IGSF8, NUDT2, WFDC2, MFGE8, SPARCL1, GBP2, ASF1A, MET, AKR1A1, PARVA, LGALS4, SCGN, ALDH2, GLRX, BID, C8G, TMEM106B, PSG7, CALCB, LGALS3, PSMB9, NAGPA, TAPBP, CCL8, CRYBB1, NUDT5, LIPN, PSMB1, PCOLCE, PLXNA1, THSD1, RIGI, CXCL10, NNMT, B3GNT2, LHB, CRP, F11, MAPRE2, NTNG1, FIS1, MMP1, PI3, KLK12, ADH5, PDGFRA, TREM2, GLTPD2, GXYLT1, GUSB, CXCL6, SCARA5, CACNA2D3, AP1G2, RET, TLL1, MPO, AHSG, UBLCP1, MVD, CD300A, MYOM2, CRISPLD2, SHANK3, B3GNT8, PGM2, PNP, CELA2A, SERPINA1, PCSK9, CTSS, HEXIM2, IL5RA, CSGALNACT2, NRP2, ROBO1, CMPK1, MAPK12, CCDC134, PIP4K2A, SEMA3C, QPCT, CRYZ, POMGNT2, COL1A1, CXCL11, POR, PRTN3, KLK8, PPIE, IGFALS, CXCL5, CTSO, HS6ST1, LILRB5, CYB5R2, TP53I3, PYGL, GFRAL, TMEM132A, B4GALT2, RTP4, CD68, ABLIM3, ICAM4, TIMP3, KYNU, TLR3, PARK7, DTYMK, NPPB, TGM3, S100A14, HOMER2, MAPK3, NTM, EPHA2, CDHR5, BTNL8, DSC2, SFRP4, SEMA6A, ITPA, TGFBR3, GALNT16, SERPINA5, LILRB1, C2, ALDH3B1, FCER2, S100A4, PKP2, CBLN4, CTSD, MAN2B2, SPINT2, PSMB4, FAHD1, MUSK, TNFSF8, PRG3, UBE2C, IL9, CNN1, ZG16B, KNG1, UROS, RARRES2, TXNDC15, TAC1, SMPD1, PTPRS, SIGLEC7, ATP1B2, GUCA2B, NTRK2, SHH, GM2A, NRXN3, WFIKKN2, DBI, ACAT2, PLEK, C1R, ELMO1, CRELD1, SYK, SRA1, NID1, NT5E, EDIL3, LILRA4, PARP1, REG3A, PAM, LGR5, POGLUT1, GAA, FCRL3, GLUL, MRC1, ACAT1, SLITRK6, CILP2, PTK7, LEPR, PGLYRP1, S100A7, CBL, CCL23, DPP7, RNASE6, SLITRK3, EPO, LCT, HRG, IL17RD, CD200R1, HPCAL1, SLPI, PREP, NEGR1, SWAP70, APMAP, ZFAND1, PENK, ITIH2, LBP, WFDC1, CREB3L4, ADIPOQ, SELL, PPID, GSTM4, EPHA1, ASPN, NPDC1, SERPINA3, IL15RA, CBR1, BCAT2, RECQL, COMT, ADGRE2, FOLR2, FAH, BPIFB1, HAVCR1, SPINK6, SELPLG, S100A12, CHST9, LRP10, COL6A2, MAN1C1, SLAMF6, DAPP1, ADAMTS13, GSTM3, CAMP, GP5, OGN, CNPY3, CD86, CFL2, COL10A1, IGF1R, BDNF, TREM1, NANS, SERPING1, MMP12, ITIH4, TES, SNUPN, CREG1, TGFBI, MMP10, SEMA4C, GP1BA, NADK, GPNMB, B4GALT6, ARHGAP25, HSPA13, PZP, UPP1, MUC16, LRRC4B, LILRB3, NCAN, NLGN1, INHBB, TNFRSF1A, ASRGL1, PLTP, FAM151A, PCBD1, ROR1, SEMA4A, IGLL1, SIGLEC9, LAMC2, PRKCSH, LMAN2, SULT1A3, COL3A1, ENPEP, ISG15, LYPLAL1, CLSTN2, SPON1, IL6R, ENTPD6, KCNAB2, CFHR2, IGF2R, HMOX1, MXRA7, PPCS, TPP1, MAPK13, RFK, GSTZ1, CPOX, FAM3D, NPTX1, H6PD, KLB, METTL24, PSG4, FSTL1, IFI16, RPE, PNLIPRP1, FGFBP1, NMT2, TMEM190, MARK3, GSTO1, CST3, BTC, ENPP6, PHPT1, MANSC4, NAAA, PRSS57, VIT, GNMT, CAPG, NTN4, AGRN, SEMA3E, CA13, GP6, GREM1, PLA2G2A, SPINK1, LDHA, IGFBP1, GCLM, IL17RA, EPHB4, CD8A, OBP2B, SELP, ASAH2, PATE4, NPL, CD300C, MTHFD2, TPST1, ANXA2, GZMB, IFNAR1, PRKCA, F2, CCL5, MGP, LCP1, VNN2, CPXM1, PTGFRN, PRDX6, SAA1, CTRB1, LGMN, CCL25, FCRLB, DUSP28, SCIN, CTSE, B4GALT1, RSPO4, ISOC1, ALDH6A1, LAG3, ATF6B, PDHX, CSF2RB, CD209, TFF1, REG1B, HSPG2, DNAJC10, CHGA, ASL, SBDS, NAGK, CD72, SERPINA4, FSTL3, FAM20A, COL15A1, CXCL12, SPHK1, ARL3, NSFL1C, MAP2K1, RTN4R, SRI, CNTN1, UBASH3B, FGFR1, HS6ST3, CHI3L1, CPLX1, LYPD3, SERPINA12, GLIPR2, IL7R, PPIC, SERPINA9, TFF3, HAGH, TNFAIP6, TNFRSF19, PRDX1, TCN2, AGRP, PDK1, TXNL4B, FCN3, NQO2, ITGA2, CLEC4C, MICB, ACP6, CDH17, PLOD2, SERPINB8, PPT1, GRAMD1C, PPA1, NRCAM, GZMM, MMAB, NEK7, SPINT1, CBR3, LIFR, EPHB2, HGFAC, ERBB3, RNASET2, IL12B, SH3BGRL3, GRHPR, PRCP, TAPBPL, SORCS1, FAP, STIM1, HABP4, PROK2, MYZAP, SPP1, CPB2, PDGFRB, F7, GSTT2B, IFNLR1, DKK3, DNER, CTRB2, CD46
Column: 43856_2024_530_MOESM3_ESM.xlsx-SD1-Unnamed_1

Genes (31): MMP8, PSMB4, FER, GM2A, CRISPLD2, PRSS57, MTHFSD, LGALS2, ACAT2, SHBG, THBS3, TAPBPL, CYB5R2, IL1RAP, ALAD, APOL3, ALDH2, PLXNA1, CNP, IGFBP3, THBS2, HP, MAGI2, ENPEP, MFAP2, COL2A1, STAT6, APOA5, LPO, MASP1, DEFB1
Column: 43856_2024_530_MOESM4_ESM.xlsx-SD2-Unnamed_1

Genes (46): TEK, PTX3, IL18, KLK11, GDF15, TNFSF11, TNFSF14, CX3CL1, ESM1, SPON1, FAS, TNFRSF10B, IL6R, MMP7, MMP3, IL1RN, REN, CSTB, SELPLG, MPO, TNFRSF11B, CTSD, CSF1, CCL2, CXCL1, MMP12, TNFRSF1B, ADM, RNASE3, S100A12, HGF, CXCL16, KLK6, SELE, HAVCR1, TNFSF10, PLAUR, FABP4, CXCL6, CCL4, CHI3L1, CD40, MMP10, RETN, CCL3, IL16
Column: 43856_2024_530_MOESM5_ESM.xlsx-SD3-Unnamed_0

Genes (63): MAGI2, TP53, MTHFSD, PITX3, SMAD3, CSF1, MASP1, GADD45G, COL2A1, LGALS2, PLXNA1, ELAVL1, ABL1, RPL11, TGM2, GM2A, PIK3R2, APOA1, TAPBPL, IL1RAP, STAT6, APOA5, ALAD, TBL1X, ATP7B, UBC, LAMC3, CTSD, FER, PEX14, APOE, ALDH2, GRB2, MMS19, IGFBP3, VKORC1, MTNR1A, MIS12, ACAT2, CSF1R, MMP8, TP63, SHBG, CXCL8, CBL, HBB, RBBP6, CX3CR1, ALB, MVP, IL16, HNF4A, CX3CL1, CEBPE, PPP1CA, PRNP, ENPEP, SLA2, WASL, CXCL5, PTX3, GAPDH, TRAF6
Column: 43856_2024_530_MOESM12_ESM.xlsx-SD10-Unnamed_0

Genes (392): USP8, CDH1, AZGP1, IL1B, C1QA, WWP1, IGF2, CTSA, SEMA3F, SH3BGRL, GTF3C1, KCND2, MXD4, MARCHF8, BCAN, SEC23IP, ZPR1, ATN1, CCL2, DMRTB1, FN1, MAPK8IP2, HDAC3, H2AX, KLK4, RMND5B, DSCAML1, JAK1, ARRDC3, SNRNP70, AKR1B1, ZBTB2, CCL17, PRPF40A, NCOA3, TOLLIP, FCN2, PRKAB1, MT2A, ACVR2A, ALOX15, TRAF6, KPNA1, FBXO6, PPP1R12C, CUL3, NMI, FCN3, CCL4, LPP, FGF2, UBA5, CNP, PSAP, HNF1A, HYI, APP, SKP2, GABPB1, RAB5B, PIK3CG, ALDH9A1, NR1H4, HMGA1, IGFALS, FHIT, APOBEC3C, SRF, RAC1, PDCD6IP, USHBP1, CTTN, ADRB1, POLR2B, MAPK6, CCL8, UCHL5, CUL2, THBS1, PTGDS, PPM1G, A2M, IL33, CEBPB, MCC, TIRAP, COL9A1, PLXNB3, BRAP, PTPN2, ZNF407, COL1A2, SFPQ, RPS6KA3, CCNI, RLIM, ITGB3BP, NPTX1, CDK1, LIG4, SUMO2, COL11A1, THRB, STING1, CSF1, PKM, SP1, CCL11, JAK3, RPRD1B, HEXA, HNF4A, GON7, HSPD1, UBE2O, FYB1, HDHD5, IGF1, CTNNB1, VDAC1, EIF3F, CEBPA, TMED7, AHCY, EGFR, TRIM28, HDAC8, MT1G, SND1, PAPPA2, DNM1, IRAK1, RELA, PARP14, CCNA1, IGSF21, SEC24A, GRIN2C, ZNRD2, UBD, CTSD, AKT1, COL11A2, NCOA2, PPARA, IFNG, TP63, MMP8, MASP2, SERPING1, COL1A1, KCNJ4, MPDU1, ACTR2, DBNL, FCGR1A, ANKZF1, KCNJ1, TINAGL1, SNAPIN, PSTPIP2, SMAD2, FLOT1, FTSJ1, HLA-B, EIF1B, PSAT1, RXRA, OLA1, ERG28, UNC119, GRIN2A, ZBTB7B, IGF1R, ACTG2, NCOA1, SLC35F6, TP73, CCL20, ITGB1, AP2A1, GPN1, TTC39C, RPS6KA6, APOD, TERF1, LTA, STAT1, DNM2, IL18R1, ITGA2B, CFH, CEBPE, ZNF92, TNIK, PDE12, AHR, MYD88, NCOR1, TKFC, SSU72, AR, ANXA2, OPRM1, HSP90AB1, CDK7, LGALS1, STAT3, CCL26, FYTTD1, ESR1, LITAF, API5, PRELP, C1QC, NUDT21, CD177, SLC2A4, RAD23B, UBA3, IRAK2, AMOTL1, TUBA1A, IRF4, MYC, TAPBPL, POLR2A, COCH, CUL4B, FCN1, VASP, CCL7, OGT, SMARCD1, KCNJ2, TGFB1, PLG, IKBKG, MC4R, NUBP2, PPP1R12B, EEF1A1, ATP6V1B1, JUN, SLC37A1, TP53, HYAL1, TUBA1B, PPP1R12A, CCL3, ELANE, KDR, IRF9, PPME1, HMGB3, PDIA2, RCN3, IL1R2, BMP2, EGR1, SORD, USF2, SOCS1, SRC, DES, UBC, VKORC1, ATG5, IL2RA, PKD1, CCL1, UFD1, HSPA8, TRIM24, DENND10, GNAS, PACSIN2, CD4, HSPBP1, P3H1, IL4R, GM2A, TICAM2, DSTN, PRDM1, IL1RN, DAZAP2, CREBBP, RHOD, SRI, GRIN2D, CCL13, HSP90AA1, ANXA5, C1QB, NOMO1, CD9, IL19, AP1B1, CLDN4, FAS, GSK3B, PITX3, ACTA2, HBA1, KCNJ10, GRB2, EZH2, PRKCI, APEH, GRIN2B, SELP, GADD45A, USF1, MT1F, MRPL58, DNM3, CX3CL1, PLA2G4A, TGFA, SURF2, ERBB2, IL1R1, TOM1L1, CCL21, EIF6, LAP3, GABPA, SRXN1, POLA2, EFEMP2, EP300, IFNAR1, AGFG1, IGBP1, IRF1, ZC3H12A, REL, SP3, TUBB, TBK1, LPO, WDR4, ERBB3, CLEC4G, HDAC1, ADAM12, IL33R, NCK2, CUL5, KCNJ15, AHCYL1, HP, EHD1, TF, PLP2, ATP5F1A, MAPK1, CD44, ACP3, CRMP1, FLNA, MARCHF9, RPL13A, PAPSS1, HSPE1, CSNK2A1, FH, SPMIP6, C2, PDIA3, C3, ESR2, PGGT1B, FCER2, DDX3Y, NFKB1, EIF3E, MAVS, STAT2, ABI1, RAPGEF2, PSTPIP1, ACTB, CEBPZ, AK2, ALDH1A1, TMF1, MAG, ATP6V0A1, UBE3A, MBL2
Column: 43856_2024_530_MOESM12_ESM.xlsx-SD10-Unnamed_2

Genes (18): SEMA3A, DEFB1, IL1A, AGT, IL1B, CX3CL1, SHBG, HP, THBS2, SEMA3F, MFAP2, SEMA6D, FARP2, CSF1, COL2A1, IL33, IL16, CCN3
Column: 43856_2024_530_MOESM14_ESM.xlsx-SD12-Unnamed_0

Genes (46): ASGR2, KCNA3, ITGA4, CSF1R, TLR4, ITGA6, GPRC6A, CCR6, ITGA2, SIRPA, CD4, CLDN4, KCNJ15, CX3CR1, CCR5, CD47, ASGR1, SLC37A1, KCND2, ITGB1, CD9, CD22, GRIN2C, NOTCH3, GRIN2D, CD36, TNFRSF10A, KCND1, GRIN2A, GRIN2B, ITGA1, ENPEP, DDR1, NOTCH1, KCNJ4, ITGB3, ITGB2, IL1RAP, NOTCH4, MAG, ITGA10, ITGA2B, ITGAM, CD163, PLXNA1, KCNJ10
Column: 43856_2024_530_MOESM14_ESM.xlsx-SD12-Unnamed_1

Genes (37): BDNF, IL1B, IL4, IL22, HGF, OSM, EGF, IL6, TGFB1, CSF2, TNFSF10, IL21, GDF11, TGFB3, CD40LG, IL15, IL3, IL13, CXCL12, IFNG, IL2, IL17A, LTA, CSF3, BMP6, BMP4, TNF, IL10, BMP2, TNFSF12, IL1A, FGF2, IL27, VEGFA, CSF1, WNT3A, LIF
Column: 43856_2024_530_MOESM19_ESM.xlsx-SD17-Unnamed_0

Paper: PMC11156961
